Source: Rummagene, which extracts columns of genes from supplementary tables. Genes are given as human symbols even where the study used another organism, and not in the table's order.

Genes (1866): A2M, AADAC, AAMP, AARS1, AASDHPPT, ABCE1, ABCF1, ABCF2, ABHD12, ABHD14B, ABLIM3, ACAA1, ACAA2, ACACA, ACADM, ACADS, ACADVL, ACAP1, ACAT1, ACAT2, ACBD3, ACIN1, ACLY, ACO1, ACO2, ACOT1, ACOT7, ACOT9, ACP1, ACP2, ACSF2, ACSL1, ACSL3, ACSL4, ACSS2, ACTA2, ACTBL2, ACTN1, ACTN4, ACTR1B, ACTR2, ACTR3, ADA, ADAM10, ADAM9, ADAR, ADD1, ADD3, ADGRL2, ADH1B, ADH5, ADI1, ADIRF, ADK, ADPGK, ADRM1, ADSS2, AFG3L2, AGPS, AHCTF1, AHCY, AHNAK, AHNAK2, AHSA1, AHSG, AIDA, AIFM1, AIMP1, AIMP2, AIP, AK1, AK2, AK3, AK4, AKAP12, AKR1A1, AKR1B1, AKR1C2, AKR1C3, AKR7A2, ALCAM, ALDH16A1, ALDH18A1, ALDH1A3, ALDH1B1, ALDH1L1, ALDH1L2, ALDH2, ALDH4A1, ALDH6A1, ALDH7A1, ALDH9A1, ALDOA, ALDOC, ALG5, ALPL, ALYREF, AMPD2, ANKFY1, ANP32A, ANP32B, ANPEP, ANTXR2, ANXA1, ANXA11, ANXA2, ANXA4, ANXA6, AOC3, AOX1, AP1B1, AP1M1, AP1S1, AP2A1, AP2B1, AP2M1, AP3D1, AP3S1, APBB1IP, APEH, APEX1, APLP2, APMAP, APOB, APOBEC3C, APOD, APOE, APOL2, APP, APPL1, APRT, ARCN1, ARF3, ARF4, ARF5, ARFGAP1, ARFGAP2, ARFGAP3, ARHGAP1, ARHGDIA, ARL3, ARL6IP5, ARL8B, ARPC1A, ARPC1B, ARPC2, ARPC3, ARPC4, ARPC5, ARPC5L, ARRB1, ARSB, ASAH1, ASDURF, ASL, ASPH, ASS1, ATAD3B, ATG3, ATIC, ATL3, ATOX1, ATP13A1, ATP1A1, ATP1B3, ATP2A2, ATP2B1, ATP2B4, ATP5F1A, ATP5F1B, ATP5F1C, ATP5F1D, ATP5F1E, ATP5ME, ATP5PB, ATP5PD, ATP5PF, ATP5PO, ATP6V0D1, ATP6V1A, ATP6V1B2, ATP6V1D, ATP6V1E1, ATP6V1G1, ATXN2L, BAG2, BAG3, BAG6, BANF1, BASP1, BAX, BCAP31, BCAT1, BCAT2, BCKDHA, BCL2L13, BCLAF1, BIN1, BLMH, BLVRA, BLVRB, BNIP3L, BOLA2, BOP1, BRIX1, BSG, BTF3L4, BUB3, BUD31, BZW2, C1QBP, C1orf198, C4A, CACYBP, CAD, CALCOCO1, CALD1, CALM1, CALML5, CALR, CALU, CAMK2D, CAND1, CANX, CAP1, CAPG, CAPN1, CAPN2, CAPNS1, CAPRIN1, CAPZA1, CAPZB, CARD19, CARHSP1, CARS1, CARS2, CASP3, CAST, CAV1, CAVIN1, CAVIN3, CBFB, CBR1, CBR3, CBX3, CBX5, CCAR2, CCDC124, CCDC50, CCDC6, CCDC80, CCN1, CCN2, CCT2, CCT3, CCT4, CCT5, CCT6A, CCT7, CCT8, CD151, CD248, CD2AP, CD34, CD36, CD44, CD47, CD59, CD63, CD82, CD9, CD99, CDC37, CDC42, CDC42BPB, CDC42EP4, CDK5, CDKN2A, CDS2, CDV3, CEP131, CEP170, CES1, CFDP1, CFL1, CFL2, CHCHD2, CHCHD3, CHCHD4, CHD4, CHID1, CHMP4A, CHMP4B, CHMP5, CHORDC1, CHP1, CIAO1, CIAO2A, CIAPIN1, CIRBP, CKAP4, CKB, CLCC1, CLIC1, CLIC4, CLIC6, CLIP2, CLMP, CLNS1A, CLPP, CLPX, CLTA, CLTB, CLTC, CMAS, CMBL, CMC4, CMPK1, CNBP, CNDP2, CNN1, CNN2, CNN3, CNOT12, CNPY2, CNPY4, COA6, COA7, COL11A1, COL12A1, COL15A1, COL1A1, COL1A2, COL3A1, COL4A1, COL4A2, COL5A1, COL5A2, COL6A1, COL6A2, COL6A3, COLGALT1, COMP, COPA, COPB1, COPB2, COPE, COPG1, COPS4, COPS8, CORO1B, CORO1C, COTL1, COX17, COX4I1, COX5A, COX5B, COX6B1, CPD, CPM, CPNE1, CPNE3, CPOX, CPQ, CPSF6, CPT1A, CRAT, CRELD2, CRIP1, CRISPLD2, CRK, CRKL, CRLF1, CRTAP, CRYAB, CRYBG1, CRYZ, CS, CSDE1, CSNK2B, CSRP1, CSRP2, CST3, CSTB, CSTF2, CSTF2T, CTHRC1, CTNNA1, CTNNB1, CTNND1, CTPS1, CTRL, CTSA, CTSB, CTSC, CTSK, CTSL, CTSZ, CTTN, CUL4B, CYB5R1, CYB5R3, CYBRD1, CYFIP1, CYP51A1, DAB2, DARS1, DBI, DBN1, DBNL, DCD, DCLK1, DCTN1, DCTN2, DCXR, DDAH1, DDAH2, DDB1, DDOST, DDR2, DDRGK1, DDTL, DDX1, DDX17, DDX19B, DDX21, DDX27, DDX39B, DDX3X, DDX46, DDX5, DDX50, DDX54, DECR1, DECR2, DEK, DENR, DHCR24, DHCR7, DHRS4, DHX15, DHX9, DIABLO, DKC1, DKK1, DLAT, DLD, DLGAP4, DLST, DNAJA1, DNAJA2, DNAJB1, DNAJB11, DNAJB4, DNAJC10, DNAJC13, DNAJC3, DNAJC5, DNAJC8, DNASE2, DNM1L, DNPEP, DNPH1, DNTTIP2, DPM3, DPP4, DPP7, DPYD, DPYSL2, DPYSL3, DRG1, DSTN, DTD1, DTYMK, DUSP3, DUT, DYNC1H1, DYNC1I2, DYNC1LI2, DYNLL1, DYNLT1, DYNLT3, EBNA1BP2, ECH1, ECHS1, ECI1, ECI2, EDC4, EDEM3, EDF1, EEA1, EEF1A1, EEF1B2, EEF1D, EEF1E1, EEF1G, EEF2, EFHD2, EFTUD2, EGFR, EHBP1L1, EHD1, EHD2, EI24, EIF1AX, EIF1B, EIF2A, EIF2B2, EIF2S1, EIF2S2, EIF2S3, EIF3A, EIF3B, EIF3CL, EIF3D, EIF3G, EIF3H, EIF3I, EIF3J, EIF3K, EIF3L, EIF4A1, EIF4A3, EIF4B, EIF4E, EIF4G1, EIF4H, EIF5, EIF5A, EIF5B, EIF6, ELAVL1, ELOB, ELOC, EMC2, EMC8, EMD, EMILIN1, ENAH, ENDOD1, ENO1, ENO2, ENOPH1, EPB41L1, EPB41L2, EPB41L3, EPDR1, EPRS1, EPS8, ERAP1, ERC1, ERGIC1, ERH, ERLIN1, ERLIN2, ERO1A, ERP29, ERP44, ESD, ESYT1, ESYT2, ETF1, ETFA, ETFB, ETHE1, EWSR1, EZR, FABP4, FABP5, FAH, FAM114A1, FAM114A2, FAM120A, FAM162A, FAP, FARSA, FARSB, FASN, FAU, FBL, FBLN2, FBN1, FBN2, FDFT1, FDPS, FDXR, FERMT2, FH, FHL1, FHL2, FHL3, FKBP10, FKBP11, FKBP14, FKBP1A, FKBP2, FKBP3, FKBP4, FKBP5, FKBP7, FKBP9, FLII, FLNA, FLNB, FLNC, FLOT1, FLYWCH2, FN1, FSCN1, FSTL1, FTH1, FTL, FTSJ3, FUBP1, FUBP3, FUS, G3BP1, G3BP2, G6PD, GAA, GALK1, GALNT2, GANAB, GAPDH, GARS1, GART, GBA1, GBE1, GBF1, GCN1, GCSH, GDI1, GDI2, GET3, GFPT1, GFUS, GGCT, GGH, GGT5, GLB1, GLG1, GLIPR2, GLO1, GLOD4, GLRX, GLRX3, GLS, GLUD1, GLUL, GM2A, GMFB, GMPR2, GMPS, GNA11, GNAI2, GNAI3, GNAS, GNB1, GNB2, GNG12, GNL1, GNL3, GNPNAT1, GNS, GOLGA2, GOLGA3, GOLGA5, GOLGB1, GOLIM4, GOT1, GOT2, GPD1, GPD1L, GPD2, GPI, GPNMB, GPX1, GPX4, GPX8, GRB2, GRHPR, GRN, GRPEL1, GSPT2, GSR, GSS, GSTK1, GSTM2, GSTO1, GTPBP4, GYS1, H1-0, H1-1, H1-10, H1-3, H1-5, H2AC11, H2AC21, H2AC6, H2AZ1, H2BC11, H2BC12, H2BC13, H2BC14, H2BC18, H2BC26, H3C1, H4C1, H6PD, HADH, HADHA, HADHB, HAGH, HCLS1, HDGF, HDGFL2, HDLBP, HEATR1, HEBP1, HEBP2, HEXA, HEXB, HGH1, HGS, HIBADH, HIBCH, HINT1, HK1, HK2, HLA-A, HLA-B, HLA-C, HM13, HMGA1, HMGA2, HMGB1, HMGB2, HMGCS1, HMGN1, HMGN2, HMGN3, HMGN4, HMOX1, HNRNPA0, HNRNPA1, HNRNPA2B1, HNRNPA3, HNRNPAB, HNRNPC, HNRNPD, HNRNPDL, HNRNPF, HNRNPH1, HNRNPH3, HNRNPK, HNRNPL, HNRNPM, HNRNPR, HNRNPU, HNRNPUL1, HNRNPUL2, HP1BP3, HPRT1, HSD17B10, HSD17B12, HSD17B4, HSDL2, HSP90AA1, HSP90AB1, HSP90B1, HSPA1A, HSPA4, HSPA5, HSPA8, HSPA9, HSPB1, HSPB6, HSPB7, HSPD1, HSPE1, HSPG2, HSPH1, HTATSF1, HTRA1, HUWE1, HYOU1, IARS1, IARS2, IDH1, IDH2, IDH3A, IFI16, IGF2BP2, IGF2BP3, IGF2R, IGFBP4, IGFBP7, IKBIP, IL6ST, ILF2, ILF3, ILK, IMMT, IMPDH2, INF2, IPO5, IPO7, IQGAP1, IRGQ, ITGA1, ITGA5, ITGAV, ITGB1, ITGB3, ITGB5, ITM2B, IVD, JAK1, JPT1, JPT2, KANK2, KARS1, KCTD12, KGD4, KHDRBS1, KHSRP, KIF5B, KLC1, KPNA1, KPNA3, KPNB1, KTN1, KYAT3, KYNU, LACTB2, LAMA2, LAMA4, LAMB1, LAMB2, LAMC1, LAMP1, LAMP2, LAMTOR1, LAMTOR5, LANCL1, LAP3, LARP1, LARS1, LASP1, LDHA, LDHB, LDLR, LETM1, LGALS1, LGALS3, LGALS3BP, LIMA1, LIMS1, LIMS3, LIN7C, LMAN1, LMAN2, LMCD1, LMF2, LMNA, LMNB1, LMNB2, LMO7, LNPK, LOC102724023, LOXL2, LPIN1, LPP, LPXN, LRP1, LRPAP1, LRPPRC, LRRC47, LRRC59, LRRFIP1, LRRFIP2, LSM12, LSM3, LSS, LTA4H, LUC7L2, LUZP1, LYAR, LYPLA1, M6PR, MACROH2A1, MAGED2, MAN2B1, MANF, MAOA, MAP1A, MAP1B, MAP1LC3B2, MAP2K2, MAP4, MAP4K4, MAPK1, MAPK3, MAPRE1, MARCKS, MARCKSL1, MARS1, MAT2A, MAT2B, MATR3, MAVS, MBNL1, MBOAT7, MCAM, MCFD2, MCM7, MCRIP1, MDH1, MDH2, ME1, MEA1, MEMO1, METAP1, METAP2, MFGE8, MGST1, MIA3, MIF, MIX23, MKRN1, MLEC, MME, MMP14, MMP2, MMS19, MMUT, MOGS, MPRIP, MPST, MPZL1, MRC2, MRPL1, MRPL12, MRPL17, MRPL18, MRPL19, MRPL28, MRPL32, MRPL38, MRPL41, MRPL45, MRPL47, MRPL51, MRPS18A, MRPS18B, MRPS22, MRPS23, MRPS5, MRPS6, MSN, MT-CO2, MT1G, MT1X, MT2A, MTAP, MTCH2, MTDH, MTHFD1, MTPN, MVP, MXRA7, MXRA8, MYBBP1A, MYDGF, MYG1, MYH10, MYH9, MYL12B, MYL6, MYL9, MYLK, MYO1B, MYO1C, MYO1D, MYO5A, MYO9B, MYOF, NAA10, NAA15, NAA30, NACA, NAE1, NAGK, NAMPT, NANS, NAP1L1, NAP1L4, NAPA, NARS1, NASP, NBR1, NCEH1, NCOA4, NCSTN, NDRG1, NDUFA2, NDUFA6, NDUFA7, NDUFA8, NDUFB10, NDUFB6, NDUFB7, NDUFB8, NDUFB9, NDUFS1, NDUFS6, NDUFS7, NDUFV1, NDUFV2, NEK9, NENF, NES, NEXN, NIBAN1, NID1, NIPSNAP3A, NIT1, NIT2, NLN, NLRP2, NME1, NME2, NMT1, NMT2, NNMT, NNT, NOC2L, NOC3L, NOLC1, NOMO1, NONO, NOP2, NOP56, NOP58, NOTCH2, NPC1, NPC2, NPEPPS, NPLOC4, NPM1, NPM3, NPTN, NRAS, NRDC, NSDHL, NSF, NSFL1C, NT5E, NTPCR, NUCB1, NUCB2, NUCKS1, NUCLEOLIN, NUDC, NUDCD1, NUDCD2, NUDT5, NUFIP2, NUMA1, NUP93, NUPR1, OAT, OCIAD1, OGA, OGDH, OGFR, OLA1, OPA1, OPTN, OS9, OSTF1, OTUB1, OXCT1, P2RX4, P3H1, P4HA1, P4HA2, P4HB, PA2G4, PABPC1, PABPC4, PABPC4L, PABPN1, PACSIN2, PAFAH1B1, PAICS, PAK3, PALLD, PALM, PALM2AKAP2, PAPSS1, PAPSS2, PARK7, PARP1, PARP4, PAWR, PBDC1, PBXIP1, PC, PCBD1, PCBP1, PCBP2, PCCB, PCK1, PCK2, PCMT1, PCNA, PCNP, PCOLCE, PCYT2, PDAP1, PDCD4, PDCD5, PDCD6, PDCD6IP, PDCL3, PDGFRB, PDHA1, PDHB, PDIA3, PDIA4, PDIA5, PDIA6, PDLIM1, PDLIM2, PDLIM4, PDLIM5, PDLIM7, PDXK, PEA15, PEBP1, PELP1, PEPD, PES1, PEX14, PEX19, PFAS, PFDN1, PFDN2, PFDN5, PFDN6, PFKL, PFKM, PFKP, PFN1, PFN2, PGAM1, PGAM4, PGD, PGK1, PGLS, PGM1, PGM2, PGM3, PGRMC1, PGRMC2, PHB1, PHB2, PHF5A, PHGDH, PHLDB1, PHPT1, PICALM, PIN1, PITPNB, PITRM1, PKM, PLBD2, PLCB3, PLEC, PLEKHO2, PLIN1, PLIN2, PLIN3, PLIN4, PLOD1, PLOD2, PLOD3, PLPP1, PLPP3, PLS3, PLSCR1, PLSCR3, PLXNB2, PLXND1, PML, PMM2, PMPCA, PMPCB, PNP, PNPO, POGLUT1, POGLUT3, POLR2I, POP1, POR, PPA1, PPA2, PPFIBP1, PPIB, PPIC, PPIE, PPIF, PPL, PPM1F, PPM1G, PPP1CA, PPP1CB, PPP1R12A, PPP1R18, PPP1R2, PPP1R7, PPP1R8, PPP1R9B, PPP2CB, PPP2R1A, PPP2R2A, PPP3CA, PPP5C, PPP6R3, PPT1, PQBP1, PRAF2, PRCP, PRDX2, PRDX3, PRDX4, PRDX5, PRDX6, PREP, PRKAA1, PRKAR1A, PRKAR2A, PRKCA, PRKCSH, PRKDC, PRKG1, PRKRA, PRMT5, PRPF19, PRPF4, PRPF8, PRPS1, PRPS2, PRR14L, PRRC2C, PRRX2, PSAP, PSAT1, PSMA1, PSMA2, PSMA3, PSMA4, PSMA5, PSMA6, PSMA7, PSMB1, PSMB2, PSMB4, PSMB5, PSMB6, PSMB7, PSMC1, PSMC2, PSMC3, PSMC4, PSMC5, PSMC6, PSMD1, PSMD10, PSMD11, PSMD2, PSMD3, PSMD4, PSMD6, PSMD7, PSMD9, PSME1, PSME3, PSMG1, PTBP1, PTGES3, PTGIS, PTK7, PTMA, PTMS, PTPN1, PTPN11, PTRH2, PTX3, PURA, PURB, PWP1, PXDN, PXN, PYCARD, PYGB, PYGL, PYM1, QARS1, QDPR, QPRT, QSOX2, RAB10, RAB11B, RAB11FIP5, RAB13, RAB14, RAB1A, RAB1B, RAB21, RAB2A, RAB34, RAB3GAP1, RAB5B, RAB5C, RAB7A, RAB8A, RAB8B, RABEP2, RAC1, RAC2, RACK1, RAD23A, RAD23B, RAE1, RAI14, RALA, RALB, RALY, RAN, RANBP1, RANBP2, RANGAP1, RAP1A, RAP1B, RAP1GDS1, RAPH1, RARS1, RBBP4, RBFOX1, RBM8A, RBMS1, RBMX, RBPMS, RCC1, RCC2, RCN1, RCN2, RCN3, RDH11, RDX, RECK, REEP5, RELA, REXO2, RFTN1, RGS10, RHOA, RHOB, RHOC, RHOG, RILPL1, RIN1, RIOK3, RMDN1, RMDN3, RNASET2, RNF126, RNH1, RNPEP, RNPS1, ROCK1, ROCK2, RPA1, RPL10, RPL10A, RPL11, RPL12, RPL13, RPL13A, RPL14, RPL15, RPL17, RPL18, RPL18A, RPL19, RPL21, RPL22, RPL23, RPL23A, RPL24, RPL26, RPL27, RPL27A, RPL28, RPL29, RPL3, RPL30, RPL31, RPL32, RPL34, RPL35, RPL35A, RPL36, RPL36A, RPL38, RPL39, RPL4, RPL5, RPL6, RPL7, RPL7A, RPL8, RPL9, RPLP0, RPLP2, RPN1, RPN2, RPS11, RPS12, RPS13, RPS14, RPS15, RPS15A, RPS16, RPS17, RPS18, RPS19, RPS2, RPS20, RPS21, RPS23, RPS24, RPS25, RPS26, RPS27, RPS27L, RPS28, RPS29, RPS3, RPS3A, RPS4X, RPS5, RPS6, RPS7, RPS8, RPS9, RPSA, RRAS2, RRBP1, RRP1, RRP9, RRS1, RSL1D1, RSU1, RTCB, RTN4, RUFY1, RUVBL1, RUVBL2, S100A10, S100A11, S100A13, S100A16, S100A4, S100A6, SACM1L, SAE1, SAFB, SAFB2, SAMHD1, SAR1A, SARNP, SARS1, SART3, SASH1, SBDS, SBSN, SCAMP2, SCAMP3, SCARB2, SCCPDH, SCD, SCFD1, SCP2, SCRN1, SCYL1, SDCBP, SDF4, SDHA, SDHB, SEC13, SEC22B, SEC23A, SEC23IP, SEC24C, SEC31A, SEC61B, SEC62, SELENBP1, SELENOF, SEPTIN11, SEPTIN2, SEPTIN7, SEPTIN9, SERBP1, SERINC1, SERPINB2, SERPINE1, SERPINE2, SERPINH1, SET, SF1, SF3A1, SF3A3, SF3B2, SF3B4, SF3B5, SFPQ, SFXN1, SFXN3, SGSH, SGTA, SH3BGRL, SH3BGRL3, SH3D19, SH3GL1, SH3GLB1, SH3PXD2B, SHC1, SHMT1, SHMT2, SIL1, SLC16A1, SLC16A3, SLC1A5, SLC20A1, SLC25A1, SLC25A24, SLC25A3, SLC25A5, SLC25A6, SLC27A3, SLC35F6, SLC39A7, SLC3A2, SLC44A1, SLIRP, SLIT3, SLK, SMARCC2, SMARCE1, SMC1A, SMS, SMYD5, SNAP23, SND1, SNRNP200, SNRNP70, SNRPC, SNRPD1, SNRPD2, SNTB2, SNU13, SNX1, SNX12, SNX18, SNX2, SNX3, SNX6, SNX9, SOD2, SON, SORBS3, SORD, SORT1, SP100, SPAG9, SPARC, SPATS2L, SPCS2, SPNS1, SPPL2A, SPTAN1, SPTBN1, SQOR, SQSTM1, SRGAP1, SRI, SRM, SRP14, SRP19, SRP72, SRP9, SRPRA, SRPRB, SRRM1, SRRM2, SRRT, SRSF1, SRSF10, SRSF3, SRSF4, SRSF5, SRSF6, SRSF7, SRSF8, SRSF9, SSB, SSBP1, SSR4, ST13, STAT1, STAU1, STEAP3, STIP1, STMN1, STOM, STOML2, STRAP, STRN3, STT3A, STT3B, STUB1, STX7, STX8, STXBP1, SUCLG1, SUCLG2, SUGT1, SUMF2, SUMO2, SUN2, SUPT16H, SYAP1, SYNCRIP, SYPL1, TAGLN, TAGLN2, TALDO1, TAPBP, TARS1, TATDN1, TAX1BP1, TAX1BP3, TBC1D10B, TBC1D5, TBCA, TBCB, TBCE, TBK1, TBL2, TBL3, TCEA1, TCEAL3, TCERG1, TCIRG1, TCOF1, TCP1, TECR, TES, TEX264, TFAM, TFG, TFPI2, TFRC, TGFB1I1, TGFBI, TGM2, THBS1, THBS2, THOP1, THRAP3, THY1, TIAL1, TIMM13, TIMM50, TIMM8A, TIMM8B, TIMM9, TIMP1, TIMP2, TIPRL, TJP1, TJP2, TKFC, TKT, TLN1, TLN2, TM9SF3, TMA7, TMED10, TMED7, TMED9, TMEM106B, TMEM109, TMEM119, TMEM165, TMEM192, TMEM33, TMEM43, TMEM59, TMOD3, TMPO, TMSB10, TMSB4X, TMT1A, TMX1, TMX2, TMX3, TMX4, TNC, TNPO1, TNS1, TNS2, TOM1, TOMM34, TOMM70, TOP1, TOR1AIP1, TOR1AIP2, TP53BP1, TP53I3, TPD52L2, TPI1, TPM1, TPM2, TPM3, TPM4, TPP1, TPP2, TPR, TPT1, TRAM1, TRAP1, TRAPPC3, TRIAP1, TRIM25, TRIM28, TRIOBP, TRIP10, TRIP6, TRMT1, TRMT10C, TRMT112, TRPV2, TSC22D1, TSC22D2, TSG101, TSLIG3A, TSN, TSPAN6, TSR1, TST, TTC1, TTYH3, TUBA1B, TUBB, TUBB2A, TUBB3, TUBB4B, TUBB6, TUFM, TWF1, TWF2, TXLNA, TXN2, TXNDC12, TXNDC17, TXNDC5, TXNL1, TXNRD1, TYMP, U2AF1, U2AF2, UAP1, UAP1L1, UBA1, UBA2, UBAP2L, UBE2A, UBE2D3, UBE2K, UBE2L5, UBE2M, UBE2NL, UBE2V1, UBL5, UBQLN2, UBTF, UBXN4, UBXN6, UCHL1, UCHL3, UGDH, UGGT1, UGP2, UHRF1, UPF1, UQCRB, UQCRC1, UQCRC2, UQCRHL, UROD, USO1, USP14, USP5, UTP18, UTRN, VAMP2, VAPA, VARS1, VASP, VAT1, VBP1, VCL, VCP, VDAC1, VDAC2, VDAC3, VIM, VKORC1, VPS29, VPS35, VTN, WARS1, WASF2, WASHC2A, WDR1, WDR77, WFS1, WIPI1, XPNPEP1, XPO7, XPOT, XRCC5, XRCC6, XRN2, YAP1, YARS1, YBX1, YBX3, YWHAB, YWHAE, YWHAG, YWHAH, YWHAQ, YWHAZ, ZC3HAV1, ZMPSTE24, ZNF207, ZNF22, ZNF527, ZNF703, ZYX
Column: mmc4.xlsx-Supplemantal_Table_S1-Unnamed_2

Genes (380): A2M, ABCF2, ACAA2, ACADS, ACO2, ACOT1, ACP2, ACSF2, ACSL1, ACTR3, ADA, ADH1B, AHSA1, AK4, AKR1C3, ALDH1L1, ALDH1L2, ALDH2, ALDH4A1, ALDH6A1, ALDH7A1, ALDH9A1, ANP32B, ANXA1, ANXA2, ANXA4, AOC3, AOX1, APOE, ARL8B, ARPC4, ARSB, ASAH1, ASS1, ATG3, ATIC, ATP1B3, BAG2, BTF3L4, BZW2, C1orf198, C4A, CACYBP, CALD1, CAPN1, CAPRIN1, CCN2, CCT2, CCT3, CCT4, CCT5, CCT6A, CCT7, CCT8, CD36, CD44, CDC37, CES1, CKB, CLIC1, CLPP, CLPX, CLTC, CNBP, CNN2, COL11A1, COL12A1, COL1A1, COL1A2, COL3A1, COL4A1, COL4A2, COL5A1, COL5A2, COMP, COPB2, CRYAB, CRYBG1, CSDE1, CSRP2, CTHRC1, CTNND1, CTPS1, CYBRD1, DCXR, DDAH2, DDX17, DDX21, DDX39B, DDX3X, DDX5, DHRS4, DHX15, DHX9, DNAJA1, DNAJB11, DNASE2, DPP7, DTYMK, DYNC1H1, ECI2, EDF1, EEF1A1, EEF2, EFTUD2, EIF1AX, EIF1B, EIF2A, EIF2S1, EIF3A, EIF3CL, EIF3G, EIF3H, EIF3I, EIF4A1, EIF4B, EIF4G1, EIF5A, EIF6, ELAVL1, EMC2, EMC8, ENAH, EPDR1, ETF1, ETFB, EZR, FABP4, FARSA, FARSB, FBLN2, FBN1, FDFT1, FDPS, FDXR, FH, FHL3, FKBP1A, FKBP5, FKBP7, FKBP9, FLNA, FLNB, FN1, FTSJ3, FUBP1, GDI2, GGT5, GLB1, GMPS, GNAS, GNB1, GPD1, GPNMB, GRN, GRPEL1, GSPT2, GSR, GTPBP4, GYS1, HADHB, HDGF, HGH1, HNRNPA1, HNRNPA2B1, HNRNPC, HNRNPD, HNRNPDL, HNRNPF, HNRNPH1, HNRNPK, HSDL2, HSP90AA1, HSP90AB1, HSPA8, HSPB1, HSPB6, HSPE1, HSPH1, IDH1, IDH2, ILF3, IMPDH2, IPO5, IPO7, ITGA1, ITGA5, ITGAV, ITGB5, JAK1, KHSRP, KIF5B, KPNA3, LAMA2, LAMP2, LARS1, LASP1, LGALS3BP, LMCD1, LMO7, LPXN, LRPPRC, LYAR, MAN2B1, MAOA, MARCKS, MCRIP1, MDH1, MEMO1, MFGE8, MIF, MMP2, MRC2, MRPL18, MRPL38, MRPS6, MYH10, MYH9, MYL9, MYO1B, MYO1C, NAP1L4, NDUFA8, NES, NEXN, NNMT, NOP2, NRDC, NSFL1C, NT5E, NUCLEOLIN, NUDC, OAT, OSTF1, P3H1, P4HA1, P4HA2, PABPC1, PAICS, PALLD, PALM, PCBP2, PCK2, PCMT1, PCNA, PCOLCE, PDCD4, PDLIM7, PDXK, PEBP1, PELP1, PES1, PFKP, PFN2, PGRMC2, PHB1, PHF5A, PITPNB, PKM, PLIN1, PLIN4, PMPCB, POR, PPP1R18, PRCP, PRDX6, PRKDC, PRMT5, PSAP, PSMB4, PSMD2, PSMD7, PSME3, PTBP1, PTGES3, PTK7, PTX3, RAN, RANGAP1, RARS1, RBBP4, RBPMS, RCC2, RCN1, RECK, RNH1, RPL10A, RPL11, RPL14, RPL18, RPL22, RPL27, RPL30, RPL35A, RPL7, RPS12, RPS13, RPS15A, RPS17, RPS2, RPS20, RPS21, RPS25, RPS26, RPS27L, RPS3, RPS3A, RPS4X, RPS6, RPS7, RPS9, RPSA, RSL1D1, RUVBL1, RUVBL2, S100A4, S100A6, SCAMP3, SCARB2, SELENBP1, SEPTIN11, SET, SF3B2, SF3B5, SFPQ, SGTA, SHMT2, SLC25A5, SND1, SNRPD2, SNX18, SPARC, SRM, SRP14, SRP9, SRPRA, SRSF3, SRSF9, SSB, STIP1, STOM, SYNCRIP, TAGLN, TAPBP, TARS1, TAX1BP3, TCEAL3, TFRC, THBS1, THBS2, TIMP1, TLN2, TMOD3, TMSB10, TMT1A, TNS1, TOMM34, TOP1, TP53I3, TPM1, TPM2, TPM4, TPP1, TPR, TRAP1, TST, TXNL1, UAP1, UBA1, UBAP2L, UBE2V1, UROD, VARS1, WFS1, XRCC5, XRCC6, YBX1, YBX3, YWHAE, ZYX
Column: mmc5.xlsx-Supplemental_Table_S2-Supplemental_Table_S2_Differentially_expressed_proteins_between_any_one_or_more_of_the_stages

Genes (107): ACAA2, ACADS, ACO2, ACSL1, ADH1B, ALDH2, ALDH4A1, ALDH6A1, ALDH7A1, ALDH9A1, AOC3, AOX1, ATP1B3, C4A, CD36, CD44, CDC37, CKB, COL11A1, COL12A1, COL1A1, COL1A2, COL3A1, COL4A1, COL4A2, COL5A1, COL5A2, COMP, DDX39B, DDX5, DHX15, ECI2, EFTUD2, EIF4B, EZR, FH, FLNA, FLNB, FN1, GNB1, GYS1, HADHB, HNRNPA1, HNRNPC, HNRNPK, HSP90AA1, HSP90AB1, HSPA8, IDH1, IDH2, ITGA1, ITGA5, ITGAV, ITGB5, JAK1, LAMA2, MAOA, MDH1, MMP2, MRPL18, MRPS6, MYL9, OAT, P4HA1, P4HA2, PCK2, PDCD4, PHF5A, PKM, PRCP, RPL10A, RPL11, RPL14, RPL18, RPL22, RPL27, RPL30, RPL35A, RPL7, RPS12, RPS13, RPS15A, RPS17, RPS2, RPS20, RPS21, RPS25, RPS26, RPS27L, RPS3, RPS3A, RPS4X, RPS6, RPS7, RPS9, RPSA, SF3B2, SF3B5, SNRPD2, SRM, SRSF3, SRSF9, THBS1, THBS2, TLN2, YWHAE, ZYX
Column: mmc6.docx-0-Symbol

Paper: PMC10025102
